Paper: PMC5011227
Gene lists read by software from the paper's tables and supplementary files (Rummagene). Names were converted to human gene symbols, whatever the organism studied; row order is not kept.

Column: JIR2016-5767106.nxml--T_cell_molecule
Caption: TFH-GC B cell crosstalk involves CD40L, IL-21, PD-1, and BAFF (B cell Activating Factor) (**Table 3**)  Function of TFH-related molecules during B cell help, TFH maintenance, and regulationCD40ICOSLCD80IL-21RIL-4RBR3/TACI/BCMAPD-L1/PD-L2HVEMSLAM
Genes (6): BTLA, CD28, CD40LG, ICOS, IL4, TNFSF13B

Column: JIR2016-5767106.nxml--Ligand
Genes (5): CD40, CD80, ICOSLG, SLAMF1, TNFRSF14
